Gene lists read by software from the paper's tables and supplementary files (Rummagene). Names were converted to human gene symbols, whatever the organism studied; row order is not kept.

Genes (27): RUNX1, SUZ12, FLT3, KIAA1549, IDH1, SMO, PBRM1, FBXW7, PAX8, ASXL1, ATIC, WT1, KRAS, SETBP1, FANCG, SETD2, MYH9, TP53, NFIB, CBL, NRAS, FOXP1, CEBPA, PAX5, ALDH2, CANT1, TFRC
Column: MGG3-8-e1369.nxml--Gene
Caption: Based on ACMG guideline, we identified 39 pathogenic and likely pathogenic mutations in **2**  Summary of ACMG Likely Pathogenic mutationsALDH2ASXL1ATICCANT1CBLCEBPAFANCGFBXW7FLT3FOXP1IDH1KIAA1549KRASMYH9NFIBNRASPAX5PAX8PBRM1RUNX1SETBP1SETD2SMOSUZ12TFRCTP53WT1

Genes (42): PDGFRB, IDH1, AKT1, GOLGA5, BCL7A, NCOA1, NT5C2, GATA1, MSH2, SF3B1, MRTFA, DDX10, KDM5A, WAS, FANCG, PAX5, RUNX1, SRGAP3, ABL2, FANCA, TCL1A, HLF, BCL10, CHCHD7, MAX, MLLT10, GATA2, XPA, PIM1, LYL1, CHIC2, KDM6A, ARNT, PCM1, ELK4, RAP1GDS1, CD79B, RET, H4C9, MAP2K1, ALDH2, LRIG3
Column: MGG3-8-e1369-s003.docx-0-Gene_name_1
Caption: samples revealed 4,655 SNVs and 614 insertions and deletions (INDELs) in 419 genes (Table **S1**)  Table S1‐S4  Click here for additional data file

Genes (42): MDM4, MLLT6, TSC1, SDHD, CANT1, EBF1, NFE2L2, FLI1, CDK12, TENT5C, CNOT3, IRF4, HRAS, AKAP9, SMARCA4, PML, PAX7, MUTYH, HOXA11, TPM4, CD79A, KDM5C, PPARG, PHF6, MYD88, ELL, SETD2, ALK, STAT3, PER1, APC, ITK, DDX6, REL, RANBP17, NPM1, ECT2L, JUN, PRDM1, GAS7, BCL11B, FANCF
Column: MGG3-8-e1369-s003.docx-0-Gene_name_6
Caption: samples revealed 4,655 SNVs and 614 insertions and deletions (INDELs) in 419 genes (Table **S1**)  Table S1‐S4  Click here for additional data file

Genes (41): EZH2, SMARCE1, MET, TNFAIP3, ATF1, FANCE, ZNF331, SMO, GNAS, HOXD11, TAL1, COL1A1, CARS1, DDB2, WDCP, JAZF1, CARD11, SETBP1, NSD1, IKZF1, CREB1, FANCD2, MSI2, HOXC13, TFG, IL2, PDGFB, LMO2, NTRK1, HMGA1, PPP2R1A, PRKAR1A, WIF1, BRD4, BTG1, AKT2, FNBP1, PAX3, MLH1, TNFRSF14, MED12
Column: MGG3-8-e1369-s003.docx-0-Gene_name_8
Caption: samples revealed 4,655 SNVs and 614 insertions and deletions (INDELs) in 419 genes (Table **S1**)  Table S1‐S4  Click here for additional data file

Genes (41): SBDS, ARHGEF12, CD274, JAK1, NFIB, POT1, RPL22, RB1, SYK, TSC2, SOX2, NRAS, SFPQ, NF2, TMPRSS2, SH2B3, ATM, NCOA2, MALT1, JAK2, FGFR3, ARID1A, SRSF2, XPO1, ZNF384, CDK4, KIF5B, SS18L1, CAMTA1, CDH11, SOCS1, TLX3, P2RY8, CREB3L2, HNRNPA2B1, DDIT3, FEV, FBXW7, PDGFRA, U2AF1, CIC
Column: MGG3-8-e1369-s003.docx-0-Gene_name_9
Caption: samples revealed 4,655 SNVs and 614 insertions and deletions (INDELs) in 419 genes (Table **S1**)  Table S1‐S4  Click here for additional data file

Genes (24): BCL11B, PHF6, IL2, SMARCE1, IL21R, HOXD13, MLLT10, DDIT3, CHCHD7, GPHN, HRAS, NSD3, CDK4, NUP98, ETV6, TCF12, SS18L1, PIK3CA, ATM, PER1, NR4A3, ELF4, SDHC, HEY1
Column: MGG3-8-e1369-s003.docx-2-Genes
Caption: samples revealed 4,655 SNVs and 614 insertions and deletions (INDELs) in 419 genes (Table **S1**)  Table S1‐S4  Click here for additional data file

Genes (25): FANCF, GNAQ, XPA, TSC1, SSX1, TFPT, ATF1, KLK2, BUB1B, FEV, YWHAE, HLF, REL, HNRNPA2B1, TRIP11, TTL, CBFA2T3, ALDH2, TAF15, TENT5C, NCOA4, JAZF1, XPO1, CD79B, COX6C
Column: MGG3-8-e1369-s003.docx-2-Genes_1
Caption: samples revealed 4,655 SNVs and 614 insertions and deletions (INDELs) in 419 genes (Table **S1**)  Table S1‐S4  Click here for additional data file

Paper: PMC7507579
